Paper: PMC5509168
Gene lists read by software from the paper's tables and supplementary files (Rummagene). Names were converted to human gene symbols, whatever the organism studied; row order is not kept.

Column: TCMJ-28-9.nxml--Haplotype
Caption: MMP9 levels (uncorrected p = 0.0093 and corrected false discovery rate p = 0.0435) (**Table 5**)  Associations between TBX5 locus haplotypes and MMP9 levels.ap1GCAATAGTAGCGGTGATGACAACG
Genes (6): GCA, GGT1, ITGA2B, GCG, DOCK11, ATM
